Gene lists read by software from the paper's tables and supplementary files (Rummagene). Names were converted to human gene symbols, whatever the organism studied; row order is not kept.

Genes (952): ABCA7 ABCB4 ABI1 ACAP1 ACAP2 ACTA1 ADAM19 ADAM28 ADAMDEC1 ADAMTS6 ADD2 ADD3 ADGRG3 ADGRG5 ADK ADNP AFF3 AFTPH AGPAT5 AHSA1 AICDA AIM2 AKAP13 AKNA AKT3 ALOX5 AMFR AMN1 ANAPC16 ANGPTL1 ANK3 ANKLE1 ANKRD11 ANKRD12 ANKRD13A ANKRD33B ANKRD34A ANKRD44 ANKRD49 ANXA6 AP1G2 AP1S3 APBB1IP APOBEC3G ARAP2 ARG1 ARHGAP15 ARHGAP17 ARHGAP24 ARHGAP25 ARHGAP30 ARHGAP45 ARHGAP9 ARHGDIB ARHGEF1 ARID1B ARID4B ARID5B ARL14EP ARRDC5 ASB10 ATF7IP ATM ATOSA ATP2A3 ATP2B1 ATP8A1 ATRNL1 ATRX AUTS2 B4GALT1 BACH2 BANK1 BANP BASP1 BBX BCAS4 BCL11A BCL2 BEND4 BICD1 BIRC3 BIRC6 BLK BLNK BMP2K BPTF BRWD3 BSX BTAF1 BTG1 BTK BTLA C12orf42 C17orf100 C17orf67 C1GALT1 C1QTNF9 CACNA1E CACYBP CAMK1D CARD11 CARMIL2 CBFA2T3 CBLN3 CCDC136 CCDC141 CCDC18 CCDC194 CCDC50 CCDC6 CCDC88B CCDC88C CCDC91 CCER1 CCL27 CCND3 CCNP CCR6 CCR7 CCSER1 CD180 CD19 CD1C CD1D CD200 CD200R1 CD22 CD27 CD300LD CD37 CD40 CD47 CD48 CD52 CD53 CD69 CD70 CD72 CD74 CD79A CD79B CD83 CD96 CDC42SE1 CDC42SE2 CDK13 CDK14 CDK19 CEACAM21 CELF2 CEND1 CEP120 CEP135 CEPT1 CGAS CHD1 CHD2 CHD5 CHD7 CHIT1 CHORDC1 CHPT1 CHST11 CIITA CLEC17A CLEC2D CLMB CLNK CLVS1 CMSS1 CNKSR2 CNOT6L CNR1 CNR2 CNST CNTRL COBLL1 COL19A1 COL4A3 COL4A4 COQ10A CORO1A COTL1 CPLX3 CPNE5 CR1 CR2 CRACR2A CREBRF CRIP3 CRYBG1 CSGALNACT1 CSK CSNK1G3 CUL3 CWF19L2 CXCR4 CXCR5 CYB561A3 CYB5R4 CYBA CYFIP2 CYLD CYP2A7 CYP2C8 CYRIA CYRIB CYSLTR1 CYTH1 CYTIP DAPP1 DBNL DDX17 DDX5 DDX6 DEF6 DEFA5 DENND1C DENND3 DENND4A DENND5B DGKA DGKD DHTKD1 DIP2B DIPK1A DMXL1 DNAH8 DNAJB1 DOCK10 DOCK11 DOCK2 DOCK8 DPEP2 DPF3 DRAM2 DTNBP1 DTX1 DUS2 DUSP2 DYRK1A E2F5 EAF2 EBF1 EEIG1 EFCAB13 EHD3 EHMT1 EIF2AK3 EIF4E1B EIF4G3 ELAVL2 ELF1 ELK4 ELMO1 ELOVL5 EMB EML4 EML5 ENPP7 ENTPD1 ENTPD4 EPB41 EPS15 ERAP2 ERMN EVI2B EVL EZR FAM117A FAM117B FAM131C FAM13B FAM169A FAM177B FAM3C FAM91A1 FARP2 FBXL17 FBXO33 FBXO41 FBXW7 FCER2 FCGR2B FCHO1 FCHSD2 FCMR FCRL1 FCRL2 FCRL3 FCRL4 FCRL5 FCRLA FFAR2 FGD2 FGD3 FIG4 FIRRM FKBP4 FLI1 FMNL1 FNBP1 FOXP1 FUBP1 FUT8 FXYD7 GABRG1 GABRG2 GALNT14 GALNTL6 GAPT GATM GDA GDF7 GDI2 GDPD5 GEN1 GGA2 GINS4 GLCCI1 GLIPR1 GLS GLYATL1 GNA12 GNB5 GNG2 GNG7 GPBP1 GPCPD1 GPR174 GPR183 GPR26 GPR42 GRAMD1C GRAP GRAP2 GRAPL GRB2 GRIK3 GRK2 GRK3 GRK5 GRK6 GSAP GYPE H2BC11 H3C1 H4C9 HCLS1 HDAC9 HEATR5B HIP1R HIVEP1 HIVEP2 HLA-B HLA-DMB HLA-DOB HLA-DPB1 HLA-DQA1 HLA-DQB1 HLA-DRB5 HNRNPA2B1 HRG HSH2D HSP90AA1 HSPA4 HSPH1 HVCN1 ICAM3 IDI1 IER5 IFI16 IFNLR1 IFT57 IGL IGLL5 IKZF1 IKZF3 IL16 IL23A IL24 IMMP2L INPP5D INPP5F INSYN2B INTS6L IQCB1 IQSEC1 IRAG2 IRF4 IRF8 ISG20 ITGA4 ITGB3BP ITGB7 ITPKB ITPR1 ITSN2 JADE2 JADE3 JAK1 JAK3 JAM3 JARID2 JAZF1 JCHAIN KAT2B KAT6A KBTBD8 KCNA5 KCNH8 KCNJ3 KCNN4 KCNQ5 KDM2B KDM4C KDM5A KHDRBS2 KIF21B KIF5C KLF12 KLF2 KLHL14 KLHL5 KLHL6 KMO KMT2A KMT2E KPNA5 KRTAP5-7 KYNU L1TD1 L3MBTL3 LAPTM5 LARGE1 LAT2 LAX1 LCN8 LCP1 LHPP LILRB1 LIPE LIX1 LMBRD1 LNPEP LPAR5 LPGAT1 LRBA LRIF1 LRRC3C LRRK1 LSM14A LSM7 LSP1 LTB LUC7L3 LUZP4 LY86 LY9 LYN MALT1 MANBA MAP3K1 MAP4K1 MAP4K2 MAP4K4 MAPRE2 MARCHF1 MARCHF11 MARCHF3 MARCHF8 MARF1 MBD4 MBNL1 MBNL3 MBP MCF2 MCM5 MCOLN2 MCPH1 MCTP2 MCUB MDGA1 MDM4 MECP2 MED13L MEF2A MEF2C METTL21A MEX3C MFN1 MGAT5 MICAL3 MICB MIS18BP1 MMD2 MOB1A MORC3 MPEG1 MPPED1 MS4A1 MS4A6E MSI2 MTFR1 MTMR1 MTPN MTSS1 MYCBP2 MYH7 MYLIP MYO3B MYO5A MYT1 NBPF10 NBPF14 NCF1 NCF4 NCK2 NCKAP1L NCOA3 NCR3 NEB NEMP1 NETO1 NEXMIF NFATC1 NFATC2 NFKB2 NGLY1 NIBAN3 NIN NIPA2 NIPBL NIPSNAP3B NKRF NLRC3 NLRP1 NLRP6 NOP58 NOTCH2 NPIPB5 NSD3 NSF NSL1 NUP210 NUP88 ODF4 OFD1 OGA OPN5 OR10R2 OR13A1 OR2G6 OR2L3 OR2T11 OR2V2 ORAI2 OSBPL10 OSBPL3 OSTN OXCT1 P2RX1 P2RY10 P2RY14 P2RY8 PACS1 PAN3 PAOX PARP1 PARP15 PARP8 PATL2 PAX5 PCDH9 PCF11 PCGF5 PCM1 PCSK7 PDCD4 PDCL2 PDE7A PDE7B PDS5A PF4 PHF20 PHF6 PHTF2 PIK3AP1 PIK3C2B PIK3CA PIK3CD PIK3IP1 PIKFYVE PIP4K2A PIP5K1B PLA2G2F PLAC8 PLAG1 PLCG2 PLCL2 PLCXD1 PLEK PLEKHA2 PLEKHF2 PLEKHG1 PLEKHG7 PLEKHO1 PLGLB2 PLXNC1 PMAIP1 PNISR PNMA3 PNMA5 PNOC POLG2 POU2AF1 POU2F2 POU3F1 POU4F3 PPFIBP2 PPHLN1 PPM1K PPP1R16B PPP1R2 PPP3CA PPP3CC PRAG1 PRDM2 PRDM4 PREX1 PRKACB PRKCB PRKD3 PRRC2C PRSS2 PSIP1 PSPC1 PTGDR2 PTK2B PTPN1 PTPN22 PTPN6 PTPN7 PTPRC PUM2 PXK PYHIN1 QRSL1 QSOX2 RAB30 RAB39B RAB8B RABEP1 RABEP2 RABGAP1L RAC2 RADX RALGPS2 RAP1GDS1 RAPGEF1 RASA2 RASA3 RASAL3 RASGRP1 RASGRP2 RASGRP3 RASSF2 RASSF3 RB1 RBM26 RBM33 RBM6 RCSD1 REL RELT RERE RESF1 RFX3 RFX7 RGPD2 RGS7 RHBDD1 RHBDF2 RHEX RHOH RIC3 RICTOR RIPOR1 RIPOR2 RMP64 RNASEH2B RNF19A RPA2 RPS6KA5 RRAS2 RUBCN RUBCNL RUNX3 SARAF SASH3 SCIMP SCML4 SCN3A SCRN1 SEC62 SEL1L3 SELL SEMA4B SEMA4D SEMA7A SENP7 SEPTIN1 SEPTIN6 SEPTIN7 SERPINA9 SESN3 SETBP1 SETX SFI1 SFMBT1 SFMBT2 SFRP5 SGO1 SGPP1 SH2B2 SH2D5 SH3BGRL SH3KBP1 SHISA8 SHISAL2A SHOC2 SIDT1 SIGLEC5 SIGLEC6 SIK3 SINHCAF SIPA1 SIPA1L1 SIPA1L3 SIT1 SKAP1 SKAP2 SLAMF1 SLAMF6 SLC12A6 SLC14A1 SLC15A2 SLC15A4 SLC16A7 SLC17A4 SLC25A38 SLC25A42 SLC38A1 SLC38A11 SLC39A10 SLC44A2 SLC4A7 SLC6A16 SLC9A7 SMAD3 SMAP2 SMC6 SMCHD1 SNX10 SNX2 SNX20 SNX25 SNX29 SNX8 SNX9 SORL1 SOX11 SP100 SP110 SP140 SP140L SP4 SPIB SPOCK2 SPOPL SPPL2B SREBF2 SRPK2 SSH2 SSPN ST6GAL1 ST6GALNAC3 ST8SIA4 STAG1 STAG2 STAG3 STAMBPL1 STAP1 STIM1 STIM2 STK10 STK17A STK17B STK26 STK4 STRBP STX7 SUCLG2 SUSD3 SWAP70 SYCE1 SYK SYNE3 SYNRG SYT1 SYTL1 TAB2 TAF4B TAF7 TAFA3 TAGAP TAL2 TANK TBC1D10C TBC1D22A TBC1D26 TBC1D28 TBC1D5 TBC1D9 TBL1X TCF3 TCL1A TDRD15 TENT5C TEX15 TEX48 TFEB TFEC THEMIS2 THOC3 TLE1 TLK1 TLR1 TLR10 TLR7 TMC6 TMC8 TMED8 TMEM131 TMEM131L TMEM154 TMEM156 TMEM243 TMEM71 TMPO TNF TNFAIP8 TNFRSF10A TNFRSF13B TNFRSF13C TNK2 TNP2 TNRC6B TNRC6C TOP6BL TOX TP53INP1 TPD52 TPK1 TPTEP2-CSNK1E TRAF3 TRAF3IP3 TRAF5 TRAK1 TRAPPC10 TRAPPC9 TRIM22 TRIM64C TRIO TSBP1 TSC22D3 TSPAN33 TTC13 TTC24 TTC9 TTN TUBA4A TULP4 TUT4 TXLNB TXNIP UBAC2 UBE2E2 UBE2N UBE2QL1 UGT8 UHRF2 UPF2 USP10 USP15 USP24 USP3 USP34 USP6NL USP9Y USPL1 UST UTY UVRAG VAV1 VAV2 VAV3 VCPKMT VNN2 VOPP1 VPREB3 VPS13C VSX1 WAC WASHC4 WDFY4 WDR37 WEE1 WIPF1 WNT16 XKR6 XPO6 XYLT1 ZBTB1 ZBTB18 ZBTB20 ZBTB32 ZC3H12B ZC3H12D ZC3HAV1 ZCCHC7 ZDHHC19 ZDHHC21 ZEB2 ZFAND6 ZFAT ZHX2 ZNF107 ZNF14 ZNF154 ZNF250 ZNF292 ZNF318 ZNF33A ZNF644 ZNF736 ZNF821 ZNF827 ZNF831 ZNF860 ZSCAN5B
Column: media-9.xlsx-B_cell_up-feature

Genes (1607): AAK1 ABCA2 ABCA7 ABCB1 ABCC10 ABCD2 ABHD17A ABHD17B ABI1 ABTB1 ABTB3 ACAP1 ACBD5 ACOT7 ACSF3 ACSS1 ACTL6A ACTR1B ACTR6 ADA ADAM19 ADAM22 ADAM8 ADAMTS17 ADARB2 ADAT1 ADCY7 ADGRE5 ADGRG5 AGAP2 AGK AGO2 AHSA1 AHSP AIRIM AKNA AKT3 AKTIP ALAS2 ALG13 ALKBH8 ALOX5AP AMMECR1 AMN1 ANAPC1 ANAPC16 ANAPC2 ANGEL2 ANK1 ANK3 ANKH ANKMY1 ANKRD11 ANKRD12 ANKRD13C ANKRD13D ANKRD28 ANKRD36 ANKRD36B ANKRD36C ANKRD44 ANKRD46 ANKRD49 ANKZF1 ANO9 ANP32E ANTXR2 ANTXRL ANXA1 ANXA2R ANXA6 AOAH AP2B1 AP3M2 AP4S1 AP5M1 APBA2 APBB1IP APMAP APOBEC3G APOBEC3H ARAP2 ARB2A ARHGAP15 ARHGAP25 ARHGAP26 ARHGAP30 ARHGAP35 ARHGAP4 ARHGAP45 ARHGAP9 ARHGDIB ARHGEF1 ARHGEF3 ARHGEF6 ARHGEF7 ARHGEF9 ARID1B ARID2 ARID4B ARID5B ARK2N ARL4C ARL6IP5 ARPC5L ARRDC1 ARRDC5 ASB2 ASCC2 ASMTL ASNS ATF7IP ATG12 ATG16L1 ATG2B ATG5 ATM ATOSA ATP11B ATP13A1 ATP2A3 ATP2B4 ATP6V0A2 ATP6V1G2 ATP8A1 ATP8B2 ATR ATRX ATXN1 ATXN2L AXIN1 AZIN2 B3GAT1 BANP BATF BAZ1A BAZ1B BBIP1 BCAS4 BCL11B BCL2 BCL9L BFSP2 BICDL1 BICRAL BID BIN2 BIRC6 BLK BLMH BMAL1 BORCS5 BPTF BRAT1 BRD9 BRF1 BRIX1 BTG1 BTN3A1 BTN3A2 BUB3 C10orf143 C11orf21 C12orf42 C12orf75 C16orf54 C19orf12 C1GALT1 C21orf91 C2CD2L C2orf42 C4orf50 C5orf58 C5orf63 CA10 CAB39 CACNA1I CACYBP CALHM1 CALY CAMK2G CAMK4 CAMTA2 CAND1 CAP1 CAPRIN1 CAPRIN2 CAPZB CARD11 CARMIL2 CARNMT1 CASD1 CASK CASP6 CASP8 CATSPERB CBFB CBLB CCDC134 CCDC136 CCDC137 CCDC66 CCDC7 CCDC88B CCDC88C CCDC91 CCDC97 CCL3 CCL3L1 CCL4 CCL4L2 CCL5 CCM2 CCND2 CCND3 CCNDBP1 CCR2 CCR4 CCR5 CCR6 CCR7 CCR9 CCSER2 CCT4 CD101 CD2 CD200R1 CD226 CD244 CD247 CD27 CD28 CD37 CD3D CD3E CD3G CD40LG CD44 CD48 CD5 CD52 CD53 CD6 CD69 CD7 CD70 CD8A CD8B CD8B2 CD96 CDC14A CDC42EP3 CDC42SE2 CDCA7 CDHR1 CDK11B CDK5RAP1 CDK5RAP2 CDK5RAP3 CDKN1B CDKN2A CDKN2D CEACAM21 CELF2 CENPK CEP104 CEP128 CEP135 CEP43 CEP57 CEP78 CEP85L CGGBP1 CHD3 CHORDC1 CHST11 CHST12 CIAO1 CLASP1 CLDND1 CLEC2B CLEC2D CLIP4 CLSTN1 CLYBL CMC1 CMIP CMTR1 CNOT1 CNOT11 CNOT6L CNTRL COA1 COG4 COL10A1 COLGALT2 COPS3 CORO1A COTL1 COX10 CPA5 CPNE1 CPNE7 CPSF1 CRACR2A CRBN CRCP CREBZF CREM CRLF3 CRTAM CRYBG1 CRYBG2 CSK CSNK1G3 CST7 CST8 CTC1 CTDSPL2 CTLA4 CTR9 CTSW CUTC CWC22 CWC25 CWF19L1 CXCR3 CXCR4 CXCR6 CYBA CYFIP2 CYLD CYP2R1 CYREN CYRIB CYTH1 CYTH4 CYTIP D2HGDH DCAF1 DCAF17 DCK DDB2 DDC DDHD1 DDX11 DDX23 DDX50 DDX51 DEF6 DEK DENND1B DENND1C DENND2D DENND4A DENND6A DERL1 DGKA DGKZ DHX9 DIAPH1 DIP2A DIPK1A DMTN DNAJA3 DNAJB1 DNAJB14 DNAJB4 DNAJB6 DNHD1 DOCK10 DOCK11 DOCK2 DOCK8 DOK2 DPF3 DPH7 DPM1 DPP4 DPP7 DTHD1 DTNB DTNBP1 DUSP10 DUSP16 DUSP2 DUSP4 DYRK1A DYRK2 E2F3 EARS2 EEIG1 EHD1 EHMT2 EIF2B5 EIF3M EIF4A2 EIF4E EIF4E3 EIF5 EIPR1 ELF1 ELK4 ELMO1 ELOVL4 ELOVL5 ELOVL6 ELP3 EMB EML2 EML4 EML5 EMSY ENTPD4 EOMES EPB41 EPB42 EPHA1 EPS15 ERAP1 ERAP2 ERICH1 ERMN ERMP1 ERN1 ESYT1 ETS1 EVI2A EVI2B EVL EXOC1L EXOG EXOSC6 F2R FABP9 FAM107B FAM117A FAM133B FAM169A FAM3C FAM78A FANCI FASLG FASTKD4 FBRS FBXL17 FBXO3 FBXO33 FBXO45 FBXO7 FBXW7 FCHO1 FCMR FCRL3 FCRL6 FGD3 FHIP2A FKBP3 FKBP5 FLI1 FMNL1 FNBP1 FNDC9 FOXD4L5 FOXI1 FOXN2 FOXN3 FOXO1 FOXP1 FRMPD3 FUT8 FXYD5 FXYD7 FYB1 FYCO1 FYN FZR1 G2E3 G3BP2 GAB3 GABPA GABPB2 GAK GALM GALNT3 GATA3 GBP5 GEMIN2 GFI1 GGA3 GGNBP2 GIMAP2 GIMAP4 GIMAP5 GIMAP7 GIT2 GLCCI1 GLIPR1 GLMN GMEB2 GMFG GMIP GML GNAO1 GNAS GNB1L GNB5 GNG2 GNGT2 GNLY GNPTAB GOLGA8B GPD1L GPN2 GPR132 GPR155 GPR171 GPR174 GPR18 GPR19 GPR55 GPR65 GPR68 GPRIN3 GPSM3 GRAMD1B GRAP2 GREM2 GRIPAP1 GRK2 GRK6 GSDMB GSDMD GSPT1 GTF2A1 GTF2B GTF3A GTPBP6 GXYLT1 GYPA GZMA GZMB GZMH GZMK GZMM H1-10 H1-3 H2AC14 H2AC16 H2AC18 H2AC21 H2AC25 H2AC4 H2AC6 H2AC7 H2AC8 H2BC15 H2BC26 H2BC3 H2BC5 H2BC9 H4C9 HABP4 HACD4 HACL1 HASPIN HAVCR1 HBA1 HBA2 HBB HBD HBM HBS1L HCLS1 HCN2 HCST HDAC4 HEATR9 HECA HELB HEMGN HENMT1 HERC1 HERC6 HERPUD2 HEXD HHAT HIVEP2 HKDC1 HLA-A HLA-C HLA-DOB HLA-F HMGB2 HNRNPA3 HNRNPH3 HNRNPL HNRNPLL HNRNPUL1 HPRT1 HS3ST3B1 HSD17B7 HSH2D HSP90AA1 HSPA1B HSPA8 HSPE1-MOB4 HSPH1 HTATSF1 HUWE1 ICAM3 ICOS ID2 IDH2 IDI1 IDUA IFI16 IFNB1 IFNG IFT25 IK IKZF1 IKZF2 IKZF3 IL10RA IL12RB1 IL12RB2 IL16 IL17RA IL18R1 IL18RAP IL2 IL20 IL21R IL23R IL26 IL27RA IL2RA IL2RB IL2RG IL32 IL7R IL9R ING5 INKA2 INPP4A INPP4B INPP5D INSL3 INSYN2B INTS6 INTS6L INTS7 IPCEF1 IQGAP2 IQSEC1 IRAG2 IRF4 IRF7 IRGM ISG20 ISOC1 ITFG2 ITGA4 ITGAE ITGAL ITGB2 ITGB7 ITK ITM2A ITPKB ITPRIPL1 JADE1 JAK1 JAK3 JAKMIP1 JAKMIP2 JAML JMY KANSL1 KANSL2 KANSL3 KAT2B KAT6A KAT6B KCNA2 KCNA3 KCNAB2 KCNQ5 KCTD13 KCTD9 KDM2B KDM4C KEL KIAA0040 KIAA0586 KIAA0825 KIF20B KIF21A KIF21B KIF2A KIF3A KIF5C KIFC2 KIR3DL3 KLC2 KLF1 KLF12 KLF2 KLHDC4 KLHL27 KLHL9 KLRB1 KLRC1 KLRC2 KLRC3 KLRC4 KLRC4-KLRK1 KLRD1 KLRG1 KLRK1 KMT2A KMT2E KNTC1 KRT1 KRTAP12-2 KYAT3 L3MBTL3 LAG3 LANCL1 LARP7 LASP1 LAT LAX1 LCK LCP1 LCP2 LDLRAD4 LEF1 LEMD3 LEPROTL1 LGR6 LIG3 LIN54 LINC02210-CRHR1 LMF1 LMF2 LMNB1 LNPEP LPAR2 LPIN1 LPIN2 LPXN LRBA LRRC37B LRRC63 LSM14A LSM8 LSP1 LTA LTB LTN1 LY75-CD302 LY9 LYAR LYST MAGEB3 MAGED1 MAP2K2 MAP2K6 MAP3K10 MAP3K14 MAP3K5 MAP4K1 MAPK1 MAPRE2 MARCHF8 MARK2 MAST3 MATK MBNL1 MBOAT1 MBOAT4 MBP MCCC2 MCF2 MCF2L2 MCM6 MCM7 MCOLN2 MCUB MDFIC MDGA1 MEAK7 MECP2 MED15 MED23 MED27 MED31 MEI1 METAP1 METTL14 METTL3 METTL4 METTL9 MFSD8 MGA MGAT4A MGAT5 MIA2 MICAL1 MIGA2 MITD1 MLLT3 MLLT6 MMP25 MMS22L MOB3A MPHOSPH9 MPP7 MPZL3 MREG MRPL58 MRPS14 MRPS31 MRPS6 MRPS9 MSI2 MSL3 MSN MTERF4 MTIF3 MTMR1 MTO1 MTR MTX3 MUS81 MVB12B MXD4 MYBL1 MYCBP2 MYH9 MYO1F MYO1G MYO5A N4BP2 NAA16 NAA50 NABP1 NAP1L2 NAP1L4 NBEAL2 NCALD NCAPD3 NCBP1 NCK1 NCK2 NCKAP1L NCOA2 NCOR2 NDC80 NDUFAF7 NEDD1 NEK7 NELL2 NFATC2 NFATC2IP NFATC3 NGLY1 NHERF1 NIBAN1 NIN NIPA1 NIPBL NKAP NKG7 NKTR NLRC3 NLRC5 NLRP1 NLRP6 NMI NMT2 NNT NOL11 NOL4L NOP58 NR2C2 NSMAF NSMCE3 NSUN5 NT5C NT5C3A NUB1 NUDT10 NUDT4 NUGGC NUP153 NUP210 NUP35 NUP43 NUP50 NUP88 NXPE3 OARD1 ODF2L OGA OGG1 OGT OPRM1 OR4D1 OR5B12 OR8B12 OR8K1 ORC2 OSBPL3 OSBPL8 OSGEPL1 OTOF OTOR OTUD5 OTULIN OXCT1 OXNAD1 P2RX5 P2RY10 P2RY8 PACS1 PACSIN1 PAG1 PAIP1 PAK2 PAN3 PAPOLG PARP10 PARP15 PARP4 PARP8 PARVG PASK PATL2 PAXX PBX4 PBXIP1 PCED1B PCF11 PCID2 PCNP PCNX1 PCNX2 PCNX3 PCSK7 PDCD1 PDCD10 PDCD4 PDE3B PDE6D PDE7A PDGFD PDK1 PDZD8 PECR PELP1 PFKP PGGHG PGK1 PHACTR2 PHC3 PHF11 PHF19 PHF20 PHF6 PHF8 PHOSPHO1 PHOX2B PHTF2 PICALM PIGB PIGH PIK3CD PIK3CG PIK3IP1 PIK3R1 PIK3R5 PIM2 PIP4K2A PITPNC1 PKN1 PLA2G6 PLCB1 PLCB2 PLCG1 PLCH2 PLCL2 PLCXD2 PLEKHA2 PLEKHF1 PLGLB1 PLSCR5 PLXDC1 PMS1 PNMA3 PNMA5 POC5 POLM POLR3E POMT1 PPHLN1 PPIAL4G PPIE PPIL2 PPM1K PPOX PPP1R10 PPP1R11 PPP1R12A PPP1R16B PPP1R2 PPP1R21 PPP2R2B PPP2R2D PPP2R5C PPP3CC PPP4R3A PPP6R1 PPP6R3 PPTC7 PPWD1 PRDM1 PRDM13 PRDM8 PREP PREX1 PRF1 PRKACB PRKCB PRKCH PRKCQ PRKX PRP4K PRPF3 PRPF6 PRR33 PRR5 PRRC2B PRRC2C PSD4 PSMA1 PSME3IP1 PSME4 PSPC1 PSTPIP1 PTGDR PTGER2 PTGER4 PTGR3 PTH2 PTK2B PTPN22 PTPN4 PTPN7 PTPRA PTPRC PTPRCAP PTPRJ PURA PVRIG PXYLP1 PYHIN1 PZP QRICH1 QSOX2 QTMAN R3HDM1 R3HDM2 RAB11A RAB11FIP4 RAB15 RAB27A RAB35 RAB39B RAB3IP RAB8B RAB9A RABGAP1L RAC2 RAD21 RANBP9 RAP1A RAP1B RAP1GDS1 RAPGEF1 RASA1 RASA2 RASA3 RASAL3 RASGEF1A RASGRF2 RASGRP1 RASGRP2 RASSF1 RBL2 RBM14-RBM4 RBM15 RBM38 RBM4 RBM8A RBP5 RC3H2 RCAN3 RCSD1 RDH13 RELCH RESF1 REST RETREG1 RETREG3 REXO1 RFLNB RFPL2 RFTN1 RFWD3 RFXAP RGPD1 RGPD2 RGS1 RGS10 RGS14 RGS9 RHAG RHD RHOF RHOH RIC8B RICTOR RIN3 RINL RIPOR2 RLF RLN2 RMP64 RNASEH2B RNASEL RNF10 RNF115 RNF125 RNF138 RNF157 RNF166 RNF19A RNF20 RNF213 RNF216 RNF34 RNF38 RNF44 RNGTT RORA RPA1 RPAP2 RPAP3 RPRD2 RPS29 RPS4Y2 RPS6KA3 RPS6KA5 RPS6KB2 RSBN1L RSF1 RSRC2 RTCA RTP5 RUBCN RUNDC3A RUNX1 RUNX2 RUNX3 S100PBP S1PR4 SACM1L SAFB2 SAMD3 SAMD9 SAMM50 SAMSN1 SAP130 SARAF SARM1 SASH3 SASS6 SBK1 SC5D SCML4 SDHA SDHAF3 SECISBP2 SEL1L3 SELENOI SELL SELPLG SEMA4D SENP7 SEPSECS SEPTIN1 SEPTIN6 SEPTIN7 SERBP1 SERGEF SERINC5 SERPINB9 SF3B3 SFI1 SFMBT2 SFXN1 SGTB SH2D1A SH2D2A SH2D3A SH3KBP1 SHFL SHISAL2A SIAH2 SIDT1 SIGIRR SIK3 SIKE1 SIN3A SIPA1 SIRAL2 SIRPG SIRT7 SIT1 SKA2 SKAP1 SKI SLA SLA2 SLAIN1 SLAMF1 SLAMF6 SLAMF7 SLC14A1 SLC16A7 SLC17A3 SLC25A12 SLC25A42 SLC25A53 SLC27A2 SLC35D1 SLC35D3 SLC35E2B SLC35G3 SLC38A1 SLC4A1 SLC4A10 SLC4A7 SLC52A1 SLC60A2 SLC66A3 SLC6A19 SLC6A5 SLC7A5 SLC7A6 SLC7A6OS SLC9B2 SLF1 SLFN12L SLFN13 SLFN5 SMAP2 SMARCA2 SMC2 SMC3 SMC6 SMCHD1 SMYD2 SNIP1 SNRNP200 SNRNP70 SNRPA SNTB2 SNX20 SOD1 SORL1 SOS1 SP100 SP110 SP140 SP2 SP3 SP4 SPNS3 SPOCK2 SPSB3 SPTA1 SPTY2D1 SRGN SRPK2 SRSF5 SRSF7 SSBP4 SSH2 SSTR3 ST3GAL1 ST6GAL1 ST8SIA1 ST8SIA4 STAG1 STAMBPL1 STAT4 STAT5B STIM1 STIM2 STIP1 STK10 STK11IP STK17A STK17B STK26 STK38 STK39 STK4 STRIP1 STYK1 SUCLG2 SUN2 SUPT3H SURF4 SUSD3 SVIP SYAP1 SYNE2 SYNE3 SYNGR3 SYNM SYNRG SYTL1 SYTL2 SYTL3 TAB2 TACC3 TAF1 TAF11 TAF7 TAFA1 TAGAP TAMM41 TAS2R43 TASOR TATDN3 TBC1D1 TBC1D10C TBC1D31 TBCC TBCD TBL1X TBL1XR1 TBPL1 TBX20 TBX21 TBXT TC2N TCEANC2 TCF20 TCF7 TCHP TCOF1 TCP1 TENT4B TENT5C TEPSIN TES TESC TESPA1 TFB1M TFPT TFR2 TG THEMIS THOC3 TIAL1 TIGIT TIMD4 TIPRL TLE4 TMC6 TMC8 TMEM107 TMEM128 TMEM131L TMEM154 TMEM156 TMEM181 TMEM229B TMEM244 TMEM259 TMEM267 TMEM50A TMEM65 TMEM71 TMIGD2 TMSB15B TMX4 TNF TNFAIP3 TNFAIP8 TNFRSF1B TNFRSF25 TNFSF12-TNFSF13 TNFSF8 TNFSF9 TNIK TNIP3 TNK2 TNKS2 TNRC6B TNRC6C TOGARAM2 TOP2B TOPBP1 TOR1AIP1 TOX TOX4 TPP2 TPR TRABD2A TRAF1 TRAF2 TRAF3IP3 TRAF5 TRAPPC10 TRAPPC6B TRAT1 TRERF1 TRIB2 TRIM10 TRIM46 TRIM5 TRIM66 TRIM69 TRIM73 TRMT13 TRMT2B TRRAP TSEN15 TSEN54 TSHZ1 TSLIG2 TSLIG3B TSPAN32 TSPAN5 TTC13 TTC16 TTC24 TTC31 TTC33 TTC39C TTC9 TTF1 TTLL1 TTPAL TUBA4A TUT4 TUT7 TXK UBA3 UBAC2 UBALD2 UBASH3A UBE2D2 UBE2G1 UBE2I UBE2N UBE4A UBL3 UBQLN2 UCHL5 UGP2 UHRF1 UHRF2 ULK3 UNC93A UPP2 USF2 USP15 USP16 USP20 USP28 USP3 USP36 USP38 USP42 USP7 USP9Y USPL1 UTRN UTS2 UTY UXS1 VAV1 VCPIP1 VHL VILL VMA12 VNN2 VOPP1 VPS11 VPS13A VPS26A VPS26B VPS37B VPS51 VRK1 VWA8 WAS WASHC3 WBP11 WDR20 WDR33 WDR37 WDR48 WDR59 WDR64 WHAMM WIPF1 WNK1 WNT10B WWP1 XCL1 XCL2 XPA XPC XPO6 XPO7 XTBD1 XYLT1 YAF2 YARS1 YJU2 YOD1 YPEL1 YPEL3 YWHAB ZAP70 ZBP1 ZBTB11 ZBTB49 ZC3H12B ZC3H12D ZC3H6 ZC3HAV1 ZC4H2 ZCCHC17 ZDHHC13 ZEB1 ZFAND2B ZFP14 ZFP36L2 ZFPM1 ZFYVE27 ZFYVE28 ZHX2 ZNF101 ZNF12 ZNF138 ZNF236 ZNF276 ZNF33A ZNF383 ZNF407 ZNF41 ZNF430 ZNF48 ZNF483 ZNF490 ZNF512 ZNF529 ZNF549 ZNF567 ZNF568 ZNF569 ZNF600 ZNF652 ZNF66 ZNF675 ZNF678 ZNF683 ZNF705D ZNF707 ZNF718 ZNF737 ZNF738 ZNF76 ZNF789 ZNF791 ZNF80 ZNF800 ZNF808 ZNF821 ZNF827 ZNF831 ZNF850 ZNF862 ZNRF2 ZRSR2 ZSCAN25 ZZEF1
Column: media-9.xlsx-CD8_T_cell_up-feature

Genes (829): ABCC1 ABCC4 ABHD17B ACAP1 ACER2 ACER3 ACOT11 ACSL4 ACTR3B ADAM12 ADAMTS18 ADAMTS3 ADAMTS7 ADCY7 ADCYAP1 ADGRE2 ADRB2 AFF1 AFF2 AGAP1 AGPS AHI1 AKAP13 AKAP5 AKNA AKR1D1 ALAS1 ALDH1A1 ALDH5A1 ALOX5 ALOX5AP ALS2 AMHR2 ANKRD28 ANKRD31 ANKRD33 ANKRD33B ANKRD44 ANKRD49 ANKRD9 ANXA1 ANXA2R AP1S3 AP3S1 APLF AQP10 ARB2A AREG ARHGAP15 ARHGAP18 ARHGAP25 ARHGAP6 ARHGDIB ARHGEF40 ARHGEF6 ARID1B ARL11 ARL4C ARSG ART1 ASAH1 ASCC1 ASIC4 ASIC5 ASPNAT ATCAY ATP10A ATP1A4 ATP1B3 ATP2A3 ATP6V0A2 ATP8A2 ATP8B4 ATXN1 B4GALT5 BABAM2 BACE2 BATF BCL11A BCL2 BCL2L10 BEAN1 BEGAIN BEX4 BIN2 BMAL1 BMP2K BMP7 BMPR1A BNC2 BNIP3L BTBD10 BTK BTN3A1 BTN3A2 C4orf36 CACNA1H CACNA2D1 CADPS CALB2 CALCB CAMK2G CAPG CASQ1 CATSPER1 CBFA2T3 CCDC60 CCDC88A CCDC88B CCDC91 CCDC92 CCNH CCSER1 CD200R1 CD22 CD33 CD37 CD44 CD53 CD69 CD84 CD9 CDC14A CDCP1 CDK15 CDK8 CDKN1B CELF2 CENPP CERT1 CHD7 CHKA CHPT1 CHRNA7 CHST11 CLASP2 CLCN3 CLDN14 CLEC12A CLEC12B CLEC2A CLNK CLYBL CNKSR2 CNRIP1 CNST CNTRL COBL COBLL1 COG2 COL9A2 CPA3 CPA6 CPEB4 CPM CPNE5 CPPED1 CRBN CREB3L2 CREM CRISP3 CRISPLD1 CRLF2 CROT CRTC3 CSF2RB CST7 CTNNBL1 CTPS2 CTTNBP2 CUBN CYP4F22 CYSLTR1 CYTH3 CYTH4 DCAF12L2 DENND11 DENND1B DENND4A DENND4C DHRS9 DIP2C DLC1 DNAJC1 DNAJC9 DOCK10 DOCK11 DOCK2 DOCK5 DPP6 DPY19L2 DTX1 DUOX2 DYNLT5 DYRK1A EDARADD EDIL3 EFCAB8 EFHC2 EID1 ELF1 ELL2 ELMO1 ELOVL5 ELOVL6 ELOVL7 EMID1 EMILIN2 ENO2 ENPP3 ENTHD1 EPB41L1 EPHA5 ERG ERMP1 ERP27 ESR2 ETV6 EVI2B EVPL EXOC6B EXTL3 EYS FAIM2 FAM124B FAM13B FAR1 FAR2 FARP2 FARS2 FBXO34 FBXO40 FCER1A FER FERMT1 FFAR1 FGB FGF6 FIMP1 FLI1 FMNL1 FMR1NB FNDC3A FNDC8 FOSB FOSL2 FOXD4L5 FOXO3 FOXP1 FREM1 FRG2B FTCDNL1 FYN GAB3 GABPB1 GALC GALNT3 GALNT6 GALR1 GAPT GAS7 GATA1 GATA2 GBE1 GC GCNT4 GCSAML GFAP GGTLC1 GLOD5 GMPR GNAQ GNB1L GNB5 GNG2 GNPTAB GOLGA8Q GPAT3 GPR143 GPR34 GPR65 GRAP2 GRIK5 GRK2 GSE1 GSTM1 GSTT4 GTF2IRD2B H2BC26 H4C6 HAAO HAPLN2 HDAC4 HDC HERC1 HHLA1 HIGD1C HIPK2 HK2 HLTF HMGN1 HNRNPA2B1 HOXA1 HPD HPGD HPGDS HPSE2 HS2ST1 HS6ST1 HSD17B3 HSD17B4 HSPA4L HTR2C HTR5A ID2 IDI2 IFI44L IFIH1 IFIT3 IFITM10 IGLON5 IKZF1 IKZF3 IL18 IL18R1 IL23R IL33R IL4R IL9R INPP5D INTS6L IQGAP2 IRAG2 IRGM IRS2 ITGA2B ITGA4 ITGA9 ITGAM ITGAX ITK ITPKB ITPR1 JAKMIP2 JARID2 KAT2B KCNH2 KCNIP1 KCNMB3 KCNQ1 KCTD19 KDM4C KDM4D KDM5D KIAA1549 KIDINS220 KIF13B KIF20B KIF21B KIRREL3 KIT KLHDC7B KLHL6 KLK6 KLRG1 KMT2E KREMEN1 KRT10 KRT26 KY L1CAM L3MBTL3 LAPTM4A LAPTM5 LAT LAT2 LAX1 LCP1 LCP2 LEO1 LEPROTL1 LGALS8 LIF LIM2 LINGO2 LINGO3 LMO4 LPAR5 LPCAT2 LRCH1 LRMDA LRP1B LTA LTC4S LUC7L3 LY6G6C LYL1 LYST MAB21L1 MACIR MAML3 MANBA MAOB MAP3K1 MAP4K5 MAPK1 MAPK6 MARCHF3 MARCHF8 MARK2 MAST4 MBNL1 MBNL3 MBOAT7 MBP MCTP1 MCTP2 MECP2 MED12L MEI4 MEIS2 MELTF METTL21A MFSD2B MFSD6L MIER1 MIIP MITF MLN MLPH MS4A2 MSI2 MSRA MTCL1 MTM1 MTR MVB12B MYADML2 MYB MYH2 MYH4 MYO10 MYO16 MYO1D MYO5A MYO9B MYOM1 MYRIP NAA80 NAALADL2 NAP1L2 NBAS NBEA NBEAL2 NCBP2L NCKAP1L NCOA1 NDEL1 NEU4 NFATC2 NFE2L3 NHSL3 NIPBL NIPSNAP3B NKTR NMT2 NPC1L1 NR3C1 NR4A2 NR4A3 NRCAM NRIP1 NSMCE1 NT5M NTM NTNG2 NTRK1 NUP54 NXPE3 OAF OGA OR10D3 OR13A1 OR1I1 OR1L8 OR1N2 OR2B11 OR2I1 OR2L2 OR2L3 OR2L5 OR2M4 OR2T12 OR8A1 OR8B2 OR8B8 OR8D1 OR8G5 ORM2 OSBPL6 OSBPL8 OXR1 P2RX1 P2RX6 P2RY14 PACSIN2 PADI2 PAG1 PAK1 PAK6 PALLD PANX3 PAQR3 PAQR5 PARP4 PARVB PBX1 PBX3 PCNX1 PDCD1LG2 PDCD4 PDCL3 PDE10A PDE1C PDE3A PDE3B PDE4A PDE7B PDE8A PDLIM5 PGBD5 PHF20 PHIP PHKA1 PHTF2 PIK3C2B PIK3CA PIK3IP1 PIK3R1 PIK3R6 PIP4K2A PIPOX PIRT PKIG PLA2G2C PLA2G4A PLCG2 PLCL1 PLD1 PLEKHA2 PLEKHF2 PLGRKT PLIN2 PLPP1 PLXNA4 PNISR PNMT PPARD PPARGC1A PPM1H PPP2R2B PPP2R5C PPP3CA PPP6R3 PRAG1 PRELID2 PRIM2 PRIMPOL PRKAG2 PRKCA PRKCB PRKCE PRKD3 PRKG2 PRKN PRKX PROCA1 PROCR PROM1 PRR5 PRSS12 PSG6 PSMD1 PSTPIP2 PTGER3 PTGS1 PTH2R PTPN22 PTPN7 PTPRC PZP QTMAN RAB27B RAB32 RAB33A RAB37 RAB44 RAC2 RAD51B RAD51C RAG1 RANBP2 RAP1GAP2 RAPGEF2 RASA2 RASAL1 RASGRP4 RASSF2 RASSF5 RBBP7 RBKS RCSD1 RCVRN RD3 RENBP REPS1 RERE RFESD RFTN1 RFX3 RGS1 RGS10 RGS13 RGS17 RGS2 RGS6 RHEX RHOBTB3 RHOH RIC1 RIC3 RIN3 RIPOR2 RNASE10 RNASEH2B RNF130 RNF144A RPP38 RPS6KA3 RPS6KA5 RRP1B RUNX1 RUNX2 RYR1 RYR3 SAG SAMD4A SAMSN1 SCIN SECISBP2 SEMA3D SEMA4D SEMA6D SEMA7A SERP2 SGIP1 SGK1 SGPP1 SH2D6 SH3BGRL SH3KBP1 SIGLEC6 SIGLEC8 SKAP1 SKIC3 SLC10A7 SLC11A2 SLC18A2 SLC22A9 SLC24A3 SLC25A13 SLC26A2 SLC27A2 SLC2A3 SLC35D1 SLC38A11 SLC39A10 SLC39A11 SLC44A1 SLC45A3 SLC4A8 SLC5A5 SLC6A3 SLC7A5 SLC8A3 SLC9A1 SLCO2B1 SLN SMCHD1 SMYD3 SNX29 SOCS1 SOHLH2 SORD SOX13 SPATA32 SPATA9 SPDYE3 SPECC1 SPIN4 SPMIP2 SPOCK1 SPTB SRBD1 SRGN SRSF5 ST3GAL4 ST3GAL6 ST7 ST8SIA1 ST8SIA6 STAM STAP1 STIM2 STK17B STK26 STK4 STX1B STX3 STXBP5 STXBP6 SUSD1 SVOPL SWAP70 SYAP1 SYCP2L SYNGR4 SYTL2 SYTL3 TAB3 TAL1 TAOK3 TAPT1 TBC1D14 TBL1X TBXAS1 TCERG1L TCL1B TDRD15 TDRD3 TEC TENM1 TENT5A TESC TESPA1 TFB1M TIAM1 TLDC2 TMC8 TMEFF2 TMEM154 TMEM233 TMEM255B TMEM266 TMEM273 TMEM44 TMOD1 TNFAIP8 TNIK TNRC6B TOX TP53BP1 TP53TG3D TPRX1 TPSAB1 TPSB2 TPSD1 TPSG1 TRAF3IP3 TRAF5 TRERF1 TRIM24 TRIM50 TRIM54 TRIM63 TRIM77 TRIO TRPS1 TSC22D3 TSEN54 TSPAN32 TSPYL2 TSSK6 TTC39B TTC7B TTI1 TTLL9 TXK UHRF1 UNC13D USP48 USP53 UTY VAV1 VAV3 VWA5A VWC2 WDFY2 WDR17 WDR37 WIPF1 WNK3 WSCD2 XYLT1 ZBTB20 ZBTB32 ZC3H12B ZC3H6 ZEB2 ZFP36 ZFYVE28 ZHX2 ZMIZ1 ZMYM2 ZMYND8 ZNF107 ZNF331 ZNF362 ZNF439 ZNF445 ZNF462 ZNF521 ZNF618 ZNF638 ZNF678 ZNF681 ZNF704 ZNRF1 ZPBP
Column: media-9.xlsx-Mast_cell_up-feature

Genes (578): A2M ABCA7 ABCC3 ABHD17C ACADL ACAP1 ACOXL ACSL1 ACTB ACVRL1 ADAM19 ADAMTS6 ADAP2 ADCY7 ADGRE2 ADGRE5 ADGRF5 ADGRL4 ADGRV1 ADIPOR2 AFF3 AGR3 AKAP13 ALDH1A1 ALOX5 ALPL ANGPT1 ANK3 ANKRD13D ANO2 ANPEP AOAH AP1S2 APBB1IP APOE AQP4 ARFGAP3 ARHGAP15 ARHGAP25 ARHGAP30 ARHGAP31 ARHGAP42 ARHGAP45 ARHGDIB ARHGEF38 ARHGEF6 ARID3A ARL4C ASXL2 ATP13A4 ATP1B1 ATP6AP1 ATP8B4 BCL11B BGN BIN2 BMP5 BRD9 BST2 BTG1 BTN2A2 C11orf96 C1QA C1QB C1orf116 C5AR1 C7 CABIN1 CALCRL CAMK4 CAPN8 CARD11 CCBE1 CCDC102B CCDC141 CCDC88B CCDC88C CCND1 CD163 CD247 CD36 CD4 CD44 CD53 CD74 CD82 CD83 CD86 CD93 CD96 CDC42SE2 CDH13 CDH5 CDYL2 CEACAM6 CEBPB CEP70 CFD CIITA CLDN5 CLEC1A CLEC2B CLEC2D CLEC7A CLIC6 CMIP CMKLR1 CNN2 COL4A1 COL4A2 COL6A3 COTL1 CPM CR1 CSF3R CSMD1 CTSC CTSH CTSS CTSZ CXCR4 CYB5R4 CYBA CYLD CYTH4 CYTIP DACH1 DAP3 DCAF7 DCN DDIT4 DDX39A DDX3Y DDX5 DDX60 DEF6 DERA DHFR DLC1 DNAH12 DOCK10 DOCK4 DOCK8 DPP7 DUSP6 DYSF ECE1 EEF1A1 EGFL7 EHF EID1 ELMO1 ELN EMILIN1 EMILIN2 ENTPD1 EPB41L3 EPDR1 ERG ESRP1 ETS1 ETV1 ETV6 F3 FAM171A1 FAM20C FAP FBLN5 FCER1G FCGR2A FCGR3A FCN3 FGD2 FGD3 FGD5 FGF14 FGR FHAD1 FKBP15 FKBP5 FLI1 FLT1 FLVCR2 FMN1 FMNL3 FN1 FOXN3 FOXP2 FPR3 FTH1 FTL FYB1 GADD45B GBP5 GCH1 GIMAP7 GLDN GLRX GNA13 GNA14 GNG2 GPAA1 GPR39 GPRIN3 GPX3 GRHL2 GRK2 GRN GUCY1A1 HCK HCLS1 HECW2 HIF3A HLA-DMB HLA-DPA1 HLA-DPB1 HLA-DQA1 HLA-DQB1 HLA-DRA HLA-DRB1 HLA-DRB5 HMOX1 HOPX IDH2 IFI44 IFI44L IFRD1 IGF1 IGFBP7 IKZF1 IKZF3 IL10RA IL17RA IL7R INO80D INPP4B INPP5D INSIG1 IQGAP2 IRAK1 IRAK4 IRF8 IRX2 ISG15 ITGA1 ITGA4 ITGA8 ITGAL ITGAM ITGAX ITGB2 ITGB6 JAK3 JCAD KCNE1 KCNJ15 KCNMA1 KDM5D KHDRBS2 KIF26B KLHL6 KRAS KRT7 KYNU LAIR1 LAMA2 LAMP3 LAPTM5 LCP1 LCP2 LDHB LDLR LGALS9 LILRB1 LILRB3 LITAF LLGL2 LMCD1 LMO3 LPP LRRC32 LRRC8B LRRK2 LTBP1 LUM LYN MACC1 MACF1 MAFB MAP3K1 MARCO MCTP1 MECOM MEF2C METTL26 MIB1 MICAL1 MICALL2 MKNK2 MLKL MLPH MMP2 MNDA MOB3B MRC1 MS4A4A MS4A6A MSL3 MSN MSR1 MT-ATP8 MT-CYB MT-ND1 MT-ND2 MT-ND4 MT-ND4L MT-ND5 MT-ND6 MT2A MX2 MYH14 MYL12A MYO10 MYO1F MYO1G NAPA NAPSA NAV1 NCALD NCBP3 NCF2 NCKAP1L NCKAP5 NDNF NEDD9 NIBAN1 NKX2-1 NLRC5 NOD1 NOSTRIN NOTCH1 NPL NR4A1 NRBP1 NRP1 OLR1 OST4 OTULINL P2RX7 PAG1 PARM1 PARP10 PARP11 PARP14 PARVG PCDH17 PCDH9 PDE1C PDE3B PDGFRA PDK4 PDLIM7 PDZRN3 PECAM1 PFDN5 PFKL PFN1 PGGHG PGP PID1 PIEZO1 PIK3AP1 PIK3R5 PLA2G4C PLA2G7 PLAC8 PLCB2 PLCB4 PLCG1 PLCH1 PLCL2 PLEK PLXNC1 PLXND1 PNPLA6 POLR2A POU2F2 PPARG PPDPF PPIA PPP1R16B PRDM1 PRDM16 PREX1 PREX2 PRICKLE2 PRKCB PRKCH PRKCQ PRR13 PRR16 PSMA1 PSMD11 PTGFR PTMA PTPN22 PTPRB PTPRC PTPRM RAB20 RAMP3 RANBP17 RASGEF1B RASSF2 RASSF4 RBM3 RCSD1 RGCC RGS1 RGS2 RHOH RHOJ RNASE1 RNF144B RPGR RPL12 RPL13A RPL18A RPL21 RPL22 RPL27 RPL32 RPL34 RPL35 RPL36AL RPL37 RPL38 RPL39 RPL7A RPL9 RPLP2 RPS11 RPS13 RPS15A RPS16 RPS21 RPS23 RPS24 RPS25 RPS27 RPS3A RPS4Y1 RPS6 RPS8 RUNX1 RYR2 S100A11 S100A13 S100A4 SAMHD1 SAMSN1 SCAMP3 SCD SCN7A SCNN1B SDR16C5 SELENOP SEMA4B SEPTIN6 SERPINA1 SERPINE1 SFTPA1 SFTPA2 SFTPB SFTPC SGIP1 SH2D3C SH3BGRL3 SH3KBP1 SH3TC1 SHANK3 SHROOM4 SIDT1 SIGIRR SIGLEC1 SIPA1 SKAP1 SLA SLC11A1 SLC16A10 SLC22A3 SLC22A31 SLC27A6 SLC2A3 SLC34A2 SLC8A1 SLCO2A1 SLCO2B1 SLCO4A1 SLFN12L SMAD7 SMAP2 SNX10 SORL1 SP110 SPARCL1 SPI1 SRGN SSR2 STAB1 STARD13 STAT4 STK17B STON2 SUB1 SVIL SYNGR2 SYTL1 TAMALIN TBX2 TBXAS1 TCIM TFEC TFPI TGM2 THBS1 THBS2 THEMIS TKT TLN1 TLR2 TMC6 TMC8 TMEM100 TMEM125 TMEM163 TMEM51 TMPRSS2 TMSB10 TNC TNFAIP2 TNFAIP3 TNFRSF14 TNFRSF1B TNS1 TOX TOX2 TP53I3 TPT1 TRPM2 TSPAN12 TSPAN14 TTC6 TTYH3 TYMP TYROBP UBALD2 UBASH3B UHRF2 UQCR10 USP9Y UTY VAV1 VAV3 VCAN VMP1 VSIG4 VWF WASHC2C WDFY4 WDR1 XBP1 ZBTB7A ZDHHC14 ZEB2 ZFP36L2 ZNF385B ZNF804A
Column: media-9.xlsx-Mesothelial_cell_dn-feature

Paper: PMC7924267 (part 9 of 11)
